Source: Rummagene, which extracts columns of genes from supplementary tables. Genes are given as human symbols even where the study used another organism, and not in the table's order.

Genes (14): FBXW7, HERC3, NEDD4, RBBP6, RNF126, RNF43, RNF6, SMURF2, TRAF6, TRIM16, TRIM28, TRIM47, TRIM65, VHL
Column: cancers-16-00652.nxml-Table_1-E3

Paper: PMC10854713
